Source: Rummagene, which extracts columns of genes from supplementary tables. Genes are given as human symbols even where the study used another organism, and not in the table's order.

Genes (9): AMY1C, ATRAID, CPA1, EPDR1, GAPDH, JDP2, PSMD4, SERPINA3, TGM2
Column: v1.xml-Table_2-Gene

Genes (6): A2ML1, ACTC1, ASTL, BHMT, ELANE, HPX
Column: v1.xml-Table_3-Gene

Paper: PMC4067948
